Paper: PMC11324782
Source: Rummagene, which extracts columns of genes from supplementary tables. Genes are given as human symbols even where the study used another organism, and not in the table's order.

Column: 204_2024_3796_MOESM4_ESM.xlsx-Sheet_1-Kinase_Gene
Genes (31): CSNK1A1, CDK1, GRK2, CHUK, PRKCA, GSK3A, CAMK2A, AURKB, CSNK2A1, PRKG2, IKBKB, CDK2, MAPK8, PRKCD, PRKCG, PRKCZ, HIPK2, MAPK1, MARK1, PRKACA, CDK5, PRKDC, CLK1, PRKCQ, DAPK3, PRKCB, GSK3B, MAPK3, PAK1, MARK4, CAMK4
